Paper: PMC11937466
Source: Rummagene, which extracts columns of genes from supplementary tables. Genes are given as human symbols even where the study used another organism, and not in the table's order.

Column: 12672_2025_Article_2161.nxml-Table_1-Gene
Genes (10): TRPM2 PSMB8 KYNU LONRF3 KLRB1 RNASE1 KLHDC7B RILP CSTA ARHGAP26
